Paper: PMC5513956
Source: Rummagene, which extracts columns of genes from supplementary tables. Genes are given as human symbols even where the study used another organism, and not in the table's order.

Column: fnmol-10-00225.nxml--Gene
Caption: Table **1**  DNA methylation status of PD associated genesPAD2ATP13A2DJ-1NPAS2UCHL1PGC1-αTNF-αPARK2CYP2E1NOS2MAPTFANCC/TNKS2PARK16/GPNMB/STX1BGenome-wide
Genes (9): NPAS2 NOS2 ATP13A2 CYP2E1 UCHL1 PARK7 PRKN MAPT PADI2
